Paper: PMC5045879
Gene lists read by software from the paper's tables and supplementary files (Rummagene). Names were converted to human gene symbols, whatever the organism studied; row order is not kept.

Column: peerj-04-2478-s010.docx-0-ADGRL4; peerj-04-2478-s001.docx-10-ADGRL4
Caption: A list of up-regulated DEGs  Click here for additional data file
Genes (28): TRIM32 GEMIN4 HSPA1B IL7R TLCD3A LMAN2L RCBTB2 CD164 TM4SF1 LPCAT4 EIF4A2 ARMCX6 NUP58 BTG3 DNMBP ZDHHC18 GRAP MTRR CHD3 ST8SIA4 PIGO MAPRE2 SOCS2 EOLA2 NGF SLC39A8 SATB1 PRPF3

Column: peerj-04-2478-s010.docx-0-AHNAK; peerj-04-2478-s001.docx-10-AHNAK
Caption: A list of up-regulated DEGs  Click here for additional data file
Genes (28): SOD2 FAS STAT1 TTC12 PKD2 SLC5A3 ASAH1 SDAD1 MAT2A GRPEL1 REG3A CDH15 MYL10 CHODL LMBRD1 FMC1-LUC7L2 HSPA1L GM2A CYB5R4 ZNF189 ELAVL3 NOLC1 LRRD1 TMEM14A PRPF4 DOHH OAS2 INO80B

Column: peerj-04-2478-s010.docx-0-AKT3; peerj-04-2478-s001.docx-10-AKT3
Caption: A list of up-regulated DEGs  Click here for additional data file
Genes (26): CKLF CACNA1F PSPC1 DPY19L4 FGF2 RFC5 STAT2 HSPB7 NOP2 NCALD GNL3 SMARCA5 MATN1 LUC7L2 ENTPD7 CDH2 GRWD1 CYP51A1 ASPH ZNF318 PMCH SON SDCBP TUBGCP4 INSR OR10H3

Column: peerj-04-2478-s010.docx-0-AMD1; peerj-04-2478-s001.docx-10-AMD1
Caption: A list of up-regulated DEGs  Click here for additional data file
Genes (29): EPO CDK19 GNPAT FNDC4 PTBP1 DAB2 DRAM1 RUBCNL CNTNAP2 RNASEH1 NCAPH LUC7L3 ATP6V0E1 PDE4DIP MCTP2 SGCE HSPH1 TNPO3 HMGCS1 CCDC51 STATH SQSTM1 ZNF467 HADH NOP56 MLF2 PNPLA2 SMOX TULP2

Column: peerj-04-2478-s010.docx-0-AOC4P; peerj-04-2478-s001.docx-10-AOC4P
Caption: A list of up-regulated DEGs  Click here for additional data file
Genes (28): CREBL2 PDGFB PTCRA NEFM MMD ESPL1 FOXA2 RRS1 TBX5 PPAT ZSCAN32 IDH3B LYPLA2 HRH4 KHDC4 HAPLN2 NPC1 CDKN2A GOLPH3L SKP2 TUSC3 CCL2 TPP1 SMTN DICER1 SRR ME1 AZIN1

Column: peerj-04-2478-s010.docx-0-ARHGEF12; peerj-04-2478-s001.docx-10-ARHGEF12
Caption: A list of up-regulated DEGs  Click here for additional data file
Genes (25): ETNK2 CRY1 MEGF9 GPR161 HS2ST1 KIF15 RSRP1 ZYX BAG3 DKC1 NEU1 CCL20 MAP2K3 SLC22A7 RBM25 PDLIM4 TRIM27 CEACAM1 FST MMP10 WSB2 DVL3 SSX3 PPIF NPPC

Column: peerj-04-2478-s010.docx-0-ARMCX2; peerj-04-2478-s001.docx-10-ARMCX2
Caption: A list of up-regulated DEGs  Click here for additional data file
Genes (25): MRPL52 IL1B S100A5 CERS4 NFATC2IP PPP3CA EHD1 MAP3K4 CD163 ZBTB11 PDXK NT5DC3 DNAJA1 RBPMS BIN3 SLC25A22 GABRA4 TRIM31 GPRC5A HSPA1A CTNND1 FABP2 KPNA2 THOC1 ST3GAL1

Column: peerj-04-2478-s012.docx-0-Up-regulated_cluster_7_DEGS; peerj-04-2478-s001.docx-12-Up-regulated_cluster_7_DEGS
Caption: The top two largest up- (down-) regulated clusters with sizes 7 and 6 (22 and 8) after ClusterONE analysis  Click here for additional data file
Genes (6): BAG3 PTEN TCF4 FBXW11 ACTL6A CDKN2A

Column: peerj-04-2478-s012.docx-0-Up-regulated_cluster_7_DEGS_1; peerj-04-2478-s001.docx-12-Up-regulated_cluster_7_DEGS_1
Caption: The top two largest up- (down-) regulated clusters with sizes 7 and 6 (22 and 8) after ClusterONE analysis  Click here for additional data file
Genes (6): KDR ADISSP RCC1 DOHH GNL3 TP53

Column: peerj-04-2478-s012.docx-0-Up-regulated_cluster_7_DEGS_2; peerj-04-2478-s001.docx-12-Up-regulated_cluster_7_DEGS_2
Caption: The top two largest up- (down-) regulated clusters with sizes 7 and 6 (22 and 8) after ClusterONE analysis  Click here for additional data file
Genes (6): CFLAR EIF4A2 PDCD4 UBR5 GPRC5A RSF1

Column: peerj-04-2478-s012.docx-0-Up-regulated_cluster_7_DEGS_3; peerj-04-2478-s001.docx-12-Up-regulated_cluster_7_DEGS_3
Caption: The top two largest up- (down-) regulated clusters with sizes 7 and 6 (22 and 8) after ClusterONE analysis  Click here for additional data file
Genes (6): PFDN4 SMARCE1 HMGB1 NOLC1 VRK1 HSPA1A

Column: peerj-04-2478-s012.docx-0-Up-regulated_cluster_7_DEGS_4; peerj-04-2478-s001.docx-12-Up-regulated_cluster_7_DEGS_4
Caption: The top two largest up- (down-) regulated clusters with sizes 7 and 6 (22 and 8) after ClusterONE analysis  Click here for additional data file
Genes (6): RCAN1 NOP2 HSPA1L SOX4 ZEB1 KAT5

Column: peerj-04-2478-s012.docx-0-Up-regulated_cluster_7_DEGS_5; peerj-04-2478-s001.docx-12-Up-regulated_cluster_7_DEGS_5
Caption: The top two largest up- (down-) regulated clusters with sizes 7 and 6 (22 and 8) after ClusterONE analysis  Click here for additional data file
Genes (6): MLF2 KLF4 SHB ZNF668 NOP56 SP100

Column: peerj-04-2478-s001.docx-11-2-Mar; peerj-04-2478-s011.docx-0-2-Mar
Caption: Supplemental Materials  Click here for additional data file
Genes (52): LGR5 AHNAK2 POMGNT1 CRYZ DIPK1A UBR5 PHB1 OGA DPYD ARHGDIA RCBTB1 PCYOX1 BLTP1 MOCOS TBX2 RGS4 CEP57 XPO1 EGR3 NBN NR4A2 ATP5F1D GCOM1 CDK2 SGK1 PTGER4 MACROH2A1 NUMA1 RALBP1 SOCS5 SRSF5 SUMO1 SLC26A2 VRK1 TMEM242 BHLHE40 HIBCH CALM1 RSF1 JUNB ID4 PLEC CCNL1 DAAM1 NMI EXOC2 PANK4 FMR1 PPWD1 MACF1 CLIC4 ZMYM4

Column: peerj-04-2478-s001.docx-11-7-Mar; peerj-04-2478-s011.docx-0-7-Mar
Caption: Supplemental Materials  Click here for additional data file
Genes (51): TRIB2 DEK ARL4A RCC1 RHOB NRG1 YKT6 B2M RXRA TCAF1 PDCD4 CLN5 NMRK1 DUSP1 CEP76 IFI16 SUPT7L H1-2 RARA STAG2 SHB SOX4 CCN2 CCP110 WBP1L AKAP13 SLC35A5 TMEM35A CALM2 PLIN2 PAPOLA UGCG MRE11 BLVRA NUP133 BICRAL FANCG NCAPG2 EXOSC8 PTPRF HBS1L CDK5RAP3 ZNF292 JUP FOSB PRKD3 KLF4 PHF21A ELP4 PORCN MAP3K8

Column: peerj-04-2478-s001.docx-11-ABCA1; peerj-04-2478-s011.docx-0-ABCA1
Caption: Supplemental Materials  Click here for additional data file
Genes (50): NCK2 CDS2 AKAP9 CUL5 ENC1 NSL1 TCF4 WDR11 RB1CC1 ARMC9 KLF9 PHF3 PUM2 PRPSAP2 FBXO16 PLSCR1 CCPG1 F2R IFNGR1 ZNF32 USP46 PLPP3 CALM3 TMEM38B SARDH YWHAE HMGB1 NPAS2 CFLAR MSC STAT1 SP100 SUZ12 RHOBTB3 REV3L SMARCE1 HDGFL3 TRIB3 KAT5 GNS PDLIM7 FPGT SIK1 BAX MARCKS PARP8 BMPR1A NUP155 CNOT2 DHX40

Column: peerj-04-2478-s001.docx-11-ACTL6A; peerj-04-2478-s011.docx-0-ACTL6A
Caption: Supplemental Materials  Click here for additional data file
Genes (52): ZNF331 UVRAG IFT74 DIAPH2 BAZ2B ASF1A WEE1 RFC1 NPEPPS NUPR1 RBAK SP110 ZBTB20 ARMH3 GPBP1L1 ENOSF1 HECA CPQ PHKB STAT6 NT5C KAT6B PMAIP1 SMPD1 SAV1 KLHL22 RAB3GAP1 CXCL2 FBXW11 AMIGO2 MRTFB RHOT1 TNFAIP6 LMO4 NCOR1 TCF7L2 PSD3 CAMSAP2 MTHFD1 PPM1A PDP1 CDC42BPA TRIM2 SLC16A3 ECSIT HMGB3 CEP170 FAM149B1 PAWR MBNL2 FRYL CHAF1B

Column: peerj-04-2478-s001.docx-11-ADGRG1; peerj-04-2478-s011.docx-0-ADGRG1
Caption: Supplemental Materials  Click here for additional data file
Genes (51): SCAF11 GPD1L ZNF395 STK3 CAV2 RBFOX2 MKNK2 CRBN AMOTL2 PPM1D MTMR3 IL1A PICALM SYT11 BBX ASS1 HMGXB4 MDC1 PSPH ERG28 ECT2 NTAN1 ARB2A RFC4 CDC42EP3 KLHL24 PMS1 WIPF1 DKK2 EPRS1 PCBP4 PDS5A STN1 CYB5B FCHSD2 RAB4A HECTD4 TSPAN13 TP53 NR2F1 FSCN1 ZEB1 LRRC1 NDUFB7 SLC17A9 SNAP23 CITED2 VCAN TES KCNJ2 RNF126

Column: peerj-04-2478-s001.docx-11-ADRB2; peerj-04-2478-s011.docx-0-ADRB2
Caption: Supplemental Materials  Click here for additional data file
Genes (51): OIP5 TBC1D22A CDCP1 NET1 IL23A KDR HNRNPD PPP1CB SDC2 CYB5R1 EGFR CREBL2 CLASP1 GTPBP2 BCL2L1 HHEX MKRN1 POLI PCIF1 TIA1 CCDC91 MED14 ADISSP RAD21 SPTBN1 TP53I11 RBPMS DLC1 LRRC49 GALNT10 PFDN4 NTM ERMAP ANKRD11 FEM1B ZFAND5 ATAD2 WSB1 FAM20B NR2F2 VGLL4 ZNF668 STX16 SNX13 KLHL7 CEP350 TTLL7 SLC1A4 PLAU RFXANK RNF41

Column: peerj-04-2478-s001.docx-11-AGL; peerj-04-2478-s011.docx-0-AGL
Caption: Supplemental Materials  Click here for additional data file
Genes (51): FKBP1B CCN1 PCMTD2 LYRM1 CDH13 IRF9 SLC25A12 VIPR1 CCNG2 PHACTR4 RAD50 BCL6 SNX2 ARHGAP35 ATF5 PTEN TRAK1 PALMD RGL1 TMEM123 GARRE1 UBE2W SULF1 ZFP36L1 NLRP1 EGR2 SRPK1 CALHM2 WASHC2C CLCC1 NR4A1 NUDT9 HSPG2 PPP2R3C MYRIP CEP55 ROBO1 RCAN1 GANAB WWTR1 ETV5 CRTC3 POLR2M MMP14 DNASE2 SGCB TBC1D2B PLCL1 LARP6 MFAP4 GULP1
